Gene lists read by software from the paper's tables and supplementary files (Rummagene). Names were converted to human gene symbols, whatever the organism studied; row order is not kept.

Genes (8): CCDC34 FKRP GAK INCA1 KDM4B LRRC8A MMAB PNPLA6
Column: 12985_2024_Article_2470.nxml-Table_1-Binding_site

Paper: PMC11342613
